Paper: PMC7822771
Source: Rummagene, which extracts columns of genes from supplementary tables. Genes are given as human symbols even where the study used another organism, and not in the table's order.

Column: 13353_2020_591_MOESM1_ESM.xlsx-Arkusz1-Gene
Caption: pools and sequenced 37 genes related to the craniofacial disorders, including PLCB4 (Supplementary File **1**)  (XLSX 8 kb)
Genes (37): FGFR3 TCOF1 ALDH1A1 LIFR ZSWIM6 GSC BMP4 EHMT1 FGFR1 ALX4 ALX3 BGLAP DLX5 PDE4D EVC ALX1 FGFR2 DLX3 EFTUD2 DHODH SRCAP PAX9 EFNB1 SF3B4 POLR1C DLX6 PLCB4 EVC2 GNAI3 POLR1D BMP2 ALPL HDAC8 ECE1 PRKAR1A PAX1 BMP7
